Gene lists read by software from the paper's tables and supplementary files (Rummagene). Names were converted to human gene symbols, whatever the organism studied; row order is not kept.

Genes (12): ACHE ADORA1 ADORA3 ALDH2 AR EDNRA ESR1 GSK3B PDE5A PTGS1 PTGS2 SHBG
Column: fphar-15-1443560.nxml-TABLE_2-Name

Genes (363): ABCB1 ABCC1 ABCG2 ABL1 ACE ACHE ACVR1 ADA ADAM17 ADORA1 ADORA2A ADORA3 ADRA2A ADRA2B ADRA2C ADRB3 AGTR1 AGTR2 AKR1A1 AKR1B1 AKR1C3 ALDH2 ALK ALOX12 ALOX15 ALOX5 ALPL AMPD1 AMPD2 AMPD3 APH1A APH1B AR ATP2A1 AURKA AURKB BACE1 BACE2 BCAT2 BCHE BCL2L1 BMP1 BRAF BRD2 BRD4 CA1 CA12 CA13 CA2 CA3 CA4 CA5A CA5B CA6 CA7 CA9 CALM1 CAMK2D CBR1 CCNB1 CCNB2 CCNB3 CCNE1 CCR9 CD38 CDC25A CDC25B CDC25C CDC7 CDK1 CDK2 CDK3 CDK4 CES1 CES2 CHEK1 CHRM1 CHRM2 CHRM3 CHRNA3 CHRNA7 CHRNB4 CLK1 CNR1 CNR2 COMT CREBBP CTSA CTSB CTSL CTSV CXCL8 CYP11B1 CYP11B2 CYP19A1 CYP1A2 CYP1B1 CYP26A1 CYP26B1 CYP2C19 CYP2C9 CYP3A4 DAO DCTPP1 DHODH DNM1 DRD1 DRD2 DRD3 DUSP3 DYRK1A DYRK1B ECE1 ECE2 EDNRA EDNRB EGFR EP300 EPHB4 EPHX2 ERN1 ESR1 ESR2 ESRRA ESRRB F10 F3 FABP1 FABP3 FABP4 FABP5 FGFR1 FLT1 FLT3 FNTA FNTB FOLH1 GPR35 GRK2 GRK6 GRM2 GRM5 GSK3A GSK3B GSTM1 HAO2 HCAR2 HCK HDAC1 HDAC10 HDAC11 HDAC2 HDAC3 HDAC5 HDAC6 HDAC7 HDAC8 HDAC9 HNF4A HPGD HSD11B1 HSD17B1 HSD17B14 HSD17B2 HSD17B3 HSP90AA1 HSP90AB1 HSPA1A HTR2A HTR2C HTR3A IARS1 ICAM1 IDO1 IGF1R IL2 IMPDH1 IMPDH2 INSR ITGA2 ITGA4 ITGAL ITGAV ITGB1 ITGB2 JAK1 JAK2 JAK3 JUN KDM1A KDM4C KDM4D KDM5A KDM5B KDM6B KDR KIF11 KIT KLK1 KLK2 KMO KMT5A LDHA LDHB LNPEP LTA4H LTB4R LYPLA1 LYPLA2 MALT1 MAOA MAOB MAP2K1 MAP3K14 MAPK14 MAPK8 MAPKAPK2 MCL1 MELK MERTK MET MGAM MIF MKNK1 MME MMP12 MMP13 MMP2 MMP3 MMP7 MMP8 MMP9 MTNR1A MTOR NCOR2 NCSTN NMUR2 NOS1 NOS3 NOX4 NPC1L1 NQO2 NR1H3 NR1H4 NR1I3 NR3C1 NR4A1 NTSR1 PAK4 PARP1 PDE4D PDE5A PDE7A PDGFRA PDGFRB PDPK1 PFKFB3 PGF PI4KB PIK3CA PIK3CB PIK3CD PIK3CG PIM1 PIM2 PLA2G10 PLA2G1B PLA2G2A PLA2G5 PLAA PLAT PLAU PLK1 PNP POLB PON1 PPARA PPARD PPARG PPP1CA PPP5C PRF1 PRKCA PRKCB PRKCD PRKCE PRKCG PRKCH PRKCQ PRKDC PRMT3 PSEN1 PSEN2 PSENEN PTGDR PTGDR2 PTGER1 PTGER2 PTGER3 PTGER4 PTGS1 PTGS2 PTK6 PTPN1 PTPRS PYGL RAF1 RARA RARG RET RORA RPS6KA2 RPS6KA3 RPS6KA5 RXRA S1PR1 S1PR3 S1PR4 S1PR5 SERPINE1 SHBG SHH SIRT2 SLC22A12 SLC29A1 SLC5A2 SLC6A2 SLC6A3 SLC6A4 SLC9A1 SORT1 SPHK1 SPHK2 SQLE SRC STAT3 STS SYK TAAR1 TACR2 TAS2R31 TBXAS1 TDP2 TERT TGFBR1 TGM2 THRB TLR9 TNF TOP1 TRPM8 TTL TTR TUBB1 TYK2 TYMS TYR UGT2B7 VCP VEGFA WEE1 XDH YWHAG
Column: Table2.xlsx-Screened_herb_targets-Herb_targets

Genes (113): ABCB1 ABCC1 ABCG2 ACHE ADA ADORA1 ADORA2A ADORA3 ADRA2A ADRA2C AKR1B1 ALDH2 ALOX12 ALOX15 ALOX5 APH1A APH1B AR BRD2 BRD4 CA1 CA12 CA2 CA4 CA5B CA6 CA7 CBR1 CD38 CDC25B CDC7 CHEK1 CHRM2 CHRNA3 CHRNB4 CYP11B1 CYP11B2 CYP19A1 CYP1B1 CYP2C19 DRD2 DUSP3 EGFR ESR1 ESR2 ESRRA ESRRB F10 HSD17B1 HSD17B2 HSP90AB1 HTR2A HTR2C IL2 JAK1 JAK2 JAK3 KMT5A LTB4R MAOA MAOB MAP3K14 MAPK14 MGAM MIF MTNR1A NCSTN NMUR2 NOX4 NPC1L1 NQO2 NR1H3 NR1I3 NR3C1 PARP1 PDE5A PFKFB3 PLAT PLAU PON1 PPARA PRKCB PRKCD PRKCE PRKCG PRKCQ PRMT3 PSEN1 PSEN2 PSENEN PTGS1 PTGS2 PTPN1 PTPRS RORA RPS6KA3 SHBG SLC29A1 SLC6A2 SLC6A4 SPHK1 SPHK2 SQLE STS TAAR1 TBXAS1 TERT TLR9 TNF TYK2 TYR UGT2B7 XDH
Column: Table2.xlsx-All_herb_targets-Huangqi_HQ_Astragalus_membranaeus_Fisch_Bge

Genes (115): ABCC1 ACE ACHE AGTR1 AGTR2 AKR1A1 AKR1B1 ALOX5 AMPD1 AMPD2 AMPD3 AR ATP2A1 CCR9 CDC25A CDC25B CDK2 CES1 CES2 CNR1 CNR2 CREBBP CTSA CTSL CTSV CXCL8 CYP19A1 CYP26A1 CYP26B1 DHODH ECE1 EDNRA EDNRB EP300 FABP1 FABP3 FABP4 FABP5 FOLH1 GPR35 GRK2 GSK3B GSTM1 HAO2 HCAR2 HSD11B1 HSPA1A IARS1 ICAM1 ITGA2 ITGA4 ITGAL ITGAV ITGB1 ITGB2 JUN KDM4C KDM4D KDM5A KDM5B KDM6B KIF11 KMO LDHA LDHB LYPLA1 LYPLA2 MALT1 MAP2K1 MAPK8 MCL1 MET MME MMP12 MMP13 MMP2 MMP8 NR1H4 NR4A1 NTSR1 PDE4D PPARA PPARD PPARG PPP1CA PPP5C PRKCA PRKCB PRKCD PRKCE PRKCG PRKCH PRKCQ PTGDR PTGDR2 PTGER1 PTGER4 PTGS1 PTGS2 PTPN1 PYGL SHBG SLC22A12 SLC5A2 SLC6A2 SLC6A3 SORT1 STAT3 STS TBXAS1 TDP2 TERT TOP1 TTL TTR
Column: Table2.xlsx-All_herb_targets-Danshen_DS_Salvia_miltiorrhiza_Bge

Genes (33): ACHE ADORA3 ADRA2A ADRA2B ADRA2C ADRB3 AR CHRM1 CHRM2 CHRM3 CNR1 CNR2 ESR1 HTR2A HTR2C IGF1R KDM1A MAOA MAOB PTGS2 S1PR1 S1PR3 S1PR4 S1PR5 SHBG SHH SLC6A2 SLC6A3 SLC6A4 SPHK2 TACR2 THRB UGT2B7
Column: Table2.xlsx-All_herb_targets-Sanqi_SQ_Panax_notoginseng_Burk_F_H_Chen

Genes (206): ABCC1 ABCG2 ABL1 ACHE ACVR1 ADAM17 ADORA1 ADORA3 AKR1B1 AKR1C3 ALDH2 ALK ALPL AR AURKA AURKB BACE1 BACE2 BCAT2 BCHE BCL2L1 BMP1 BRAF CA1 CA12 CA13 CA2 CA3 CA4 CA5A CA5B CA6 CA7 CA9 CALM1 CAMK2D CBR1 CCNB1 CCNB2 CCNB3 CCNE1 CDC25A CDC25B CDC25C CDK1 CDK2 CDK3 CDK4 CES1 CES2 CHEK1 CHRNA7 CLK1 COMT CTSB CYP19A1 CYP1A2 CYP1B1 CYP2C9 CYP3A4 DAO DCTPP1 DNM1 DRD1 DRD3 DUSP3 DYRK1A DYRK1B ECE2 EDNRA EPHB4 EPHX2 ERN1 ESR1 ESR2 ESRRA ESRRB F3 FGFR1 FLT1 FLT3 FNTA FNTB GRK6 GRM2 GRM5 GSK3A GSK3B HCK HDAC1 HDAC10 HDAC11 HDAC2 HDAC3 HDAC5 HDAC6 HDAC7 HDAC8 HDAC9 HNF4A HPGD HSD11B1 HSD17B1 HSD17B14 HSD17B2 HSD17B3 HSP90AA1 HTR3A IDO1 IGF1R IMPDH1 IMPDH2 INSR JAK1 JAK2 JAK3 KDM1A KDR KIT KLK1 KLK2 LNPEP LTA4H LTB4R MAOA MAOB MAP2K1 MAPK14 MAPK8 MAPKAPK2 MELK MERTK MET MIF MKNK1 MMP12 MMP13 MMP2 MMP3 MMP7 MMP9 MTOR NCOR2 NOS1 NOS3 NOX4 NQO2 PAK4 PDE5A PDE7A PDGFRA PDGFRB PDPK1 PGF PI4KB PIK3CA PIK3CB PIK3CD PIK3CG PIM1 PIM2 PLA2G10 PLA2G1B PLA2G2A PLA2G5 PLAA PLK1 PNP POLB PPARG PRF1 PRKCG PRKDC PTGER1 PTGER2 PTGER3 PTGER4 PTGS1 PTK6 PTPN1 RAF1 RARA RARG RET RPS6KA2 RPS6KA5 RXRA SERPINE1 SHBG SIRT2 SLC5A2 SLC9A1 SRC SYK TAS2R31 TGFBR1 TGM2 TLR9 TRPM8 TUBB1 TYK2 TYMS VCP VEGFA WEE1 YWHAG
Column: Table2.xlsx-All_herb_targets-Jiangxiang_JX_Dalbergia_odorifera_T_Chen

Genes (70): ABCB1 ACE ACHE ADRB3 AGTR1 AGTR2 ALOX15 ALOX5 AR BCHE BRAF COL18A1 COMT CTSB CXCL8 CYP1A2 CYP2C9 CYP3A4 EDNRA EDNRB ESR1 F3 FABP4 FLT1 GSK3B GSTM1 HTR2A ICAM1 IL2 INSR ITGB1 ITGB2 JAK2 KDR LTA4H MAPK14 MAPK8 MMP2 MMP3 MMP9 NOS3 NR3C1 PARP1 PDE5A PDGFRA PDGFRB PGF PIK3CA PIK3CG PLAT PLAU PON1 PPARA PPARG PRF1 PRKCA PTGS1 PTGS2 RAF1 SERPINE1 SHBG SLC6A4 SRC STAT3 TBXAS1 TERT TGFBR1 TNF TTR XDH
Column: Table6.xlsx-Sheet1-NodeIDs

Genes (99): ABCB1 ACE ACHE ADA ADAM17 ADORA1 ADORA2A ADORA3 ADRB3 AGTR1 AGTR2 ALDH2 ALOX15 ALOX5 AMPD1 AR BCHE BRAF CA3 CALM1 CAMK2D COMT CTSB CXCL8 CYP11B2 CYP1A2 CYP2C19 CYP2C9 CYP3A4 EDNRA EDNRB ESR1 F10 F3 FABP3 FABP4 FLT1 GRK2 GSK3B GSTM1 HDAC9 HTR2A ICAM1 IL2 INSR ITGA2 ITGB1 ITGB2 JAK2 KDR KLK1 LTA4H MAPK14 MAPK8 MIF MME MMP2 MMP3 MMP8 MMP9 NOS1 NOS3 NR3C1 PARP1 PDE4D PDE5A PDGFRA PDGFRB PGF PIK3CA PIK3CG PLAT PLAU PON1 PPARA PPARG PRF1 PRKCA PRKCH PSEN1 PTGS1 PTGS2 RAF1 SERPINE1 SHBG SLC5A2 SLC6A4 SLC9A1 SORT1 SRC STAT3 TBXAS1 TERT TGFBR1 TNF TTR TUBB1 VEGFA XDH
Column: Table4.xlsx-Common_Targets-Common_targets

Paper: PMC11563805
